Gene lists read by software from the paper's tables and supplementary files (Rummagene). Names were converted to human gene symbols, whatever the organism studied; row order is not kept.

Genes (271): ANO1 AQP1 AQP10 AQP2 AQP3 AQP4 AQP5 AQP6 AQP7 AQP8 AQP9 ASIC1 ASIC2 ASIC3 CACNA1A CACNA1B CACNA1C CACNA1D CACNA1E CACNA1F CACNA1G CACNA1H CACNA1I CACNA1S CATSPER1 CATSPER2 CATSPER3 CATSPER4 CFTR CHRNA1 CHRNA10 CHRNA2 CHRNA3 CHRNA4 CHRNA5 CHRNA6 CHRNA7 CHRNA9 CHRNB1 CHRNB2 CHRNB3 CHRNB4 CHRND CHRNE CHRNG CLCN1 CLCN2 CLCN3 CLCN4 CLCN5 CLCN6 CLCN7 CLCNKA CLCNKB CNGA1 CNGA2 CNGA3 CNGA4 CNGB1 CNGB3 GABRA1 GABRA2 GABRA3 GABRA4 GABRA5 GABRA6 GABRB1 GABRB2 GABRB3 GABRD GABRE GABRG1 GABRG2 GABRG3 GABRP GABRQ GABRR1 GABRR2 GABRR3 GJA1 GJA10 GJA3 GJA4 GJA5 GJA8 GJA9 GJB1 GJB2 GJB3 GJB4 GJB5 GJB6 GJB7 GJC1 GJC2 GJC3 GJD2 GJD3 GJD4 GJE1 GLRA1 GLRA2 GLRA3 GLRB GRIA1 GRIA2 GRIA3 GRIA4 GRID1 GRID2 GRIK1 GRIK2 GRIK3 GRIK4 GRIK5 GRIN1 GRIN2A GRIN2B GRIN2C GRIN2D GRIN3A GRIN3B HCN1 HCN2 HCN3 HCN4 HTR3A HTR3B HTR3C HTR3D HTR3E HVCN1 ITPR1 ITPR2 ITPR3 KCNA1 KCNA10 KCNA2 KCNA3 KCNA4 KCNA5 KCNA6 KCNA7 KCNB1 KCNB2 KCNC1 KCNC2 KCNC3 KCNC4 KCND1 KCND2 KCND3 KCNF1 KCNG1 KCNG2 KCNG3 KCNG4 KCNH1 KCNH2 KCNH3 KCNH4 KCNH5 KCNH6 KCNH7 KCNH8 KCNJ1 KCNJ10 KCNJ11 KCNJ12 KCNJ13 KCNJ14 KCNJ15 KCNJ16 KCNJ2 KCNJ3 KCNJ4 KCNJ5 KCNJ6 KCNJ8 KCNJ9 KCNK1 KCNK10 KCNK12 KCNK13 KCNK15 KCNK16 KCNK17 KCNK18 KCNK2 KCNK3 KCNK4 KCNK5 KCNK6 KCNK7 KCNK9 KCNMA1 KCNN1 KCNN2 KCNN3 KCNN4 KCNQ1 KCNQ2 KCNQ3 KCNQ4 KCNQ5 KCNS1 KCNS2 KCNS3 KCNT1 KCNT2 KCNU1 KCNV1 KCNV2 MCOLN1 MCOLN2 MCOLN3 MIP NALCN P2RX1 P2RX2 P2RX3 P2RX4 P2RX5 P2RX6 P2RX7 PANX1 PANX2 PANX3 PKD2 PKD2L1 PKD2L2 RYR1 RYR2 RYR3 SCN10A SCN11A SCN1A SCN2A SCN3A SCN4A SCN5A SCN8A SCN9A SCNN1A SCNN1B SCNN1D SCNN1G TPCN1 TPCN2 TRPA1 TRPC1 TRPC3 TRPC4 TRPC5 TRPC6 TRPC7 TRPM1 TRPM2 TRPM3 TRPM4 TRPM5 TRPM6 TRPM7 TRPM8 TRPV1 TRPV2 TRPV3 TRPV4 TRPV5 TRPV6 ZACN
Column: pone.0172884.s002.xlsx-CPM-Gene
Caption: cell lines (S1 Table), RNA-seq methods (Materials and methods), and ion channel gene set (**S2 Table**)  RNA sequencing CPM values for all genes and ion channel gene set.Ion channel gene list derived from guidetopharmacology.org [22].(XLSX)  Click here for additional data file

Paper: PMC5338779
